Paper: PMC2735212
Source: Rummagene, which extracts columns of genes from supplementary tables. Genes are given as human symbols even where the study used another organism, and not in the table's order.

Column: 1479-7364-3-3-236.nxml--Gene
Caption: [NRG2], par-3 partitioning defective 3 homolog [PARD3], INSR and insulin-like growth factor binding protein **4**  Polymorphic I1 repeats in the unrelated CEU samplesINSRNRG2PARD3CD38CACNA1EAHRCLMNVLDLR
Genes (8): AHR CACNA1E CD38 CLMN INSR NRG2 PARD3 VLDLR
